Paper: PMC3658990
Gene lists read by software from the paper's tables and supplementary files (Rummagene). Names were converted to human gene symbols, whatever the organism studied; row order is not kept.

Column: 1471-2164-14-296-S3.docx-0-Regulator
Caption: change in differential expression (4× minus 2×) of genes from day 21 to day 2**3**  Additional file 3: Table S1Predicted activation state of growth factors and cytokines based on differential gene expression induced by IMF1  Click here for file
Genes (8): BDNF C5 EGF IFNG IGF1 LEP PRL TGFB1

Column: 1471-2164-14-296.nxml--Gene_Symbol
Caption: (4× minus 2×) reversed (e.g., changed from positive to negative or vice-versa) from day 2**1**  Mammary expression of genes regulated by changes in milking frequency in dairy cows during early lactation1ALDH1A3APOEBOLAC13H20ORF108C4BPACCL-2, -11CFBCFICHI3L1CLDN4CLUCRYABCSF1RCYB561CYBRD1CYP11A1EGR1ERBB3FOSFOXQ1ITPR1JUNKITKLF10KLF11KRT15KRT7KRT8LGALS3LOC516522LOC516579LOC785058LOC786129LOC787253LTA4HLTFMGC165862MLPHARID5BPLXDC2PRSS22PTPRDRBP1RGS2S100A14S100A2SAA3SCINSHISA2SLC1A1SORT1SOX4SOX9TACSTD2TFCP2L1THBS1ZNF36-IQGAP1RBM5S100A12ATP13A4FZD5LOC540918LPIN1MYBPC1NEBOSGIN2LRP2MSTNSLC34A2
Genes (59): ALDH1A3 APOE ARID5B ATP13A4 C4BPA CFB CFI CHI3L1 CLDN4 CLU CRYAB CSF1R CYB561 CYBRD1 CYP11A1 EGR1 ERBB3 FOS FOXQ1 FZD5 IQGAP1 ITPR1 JUN KIT KLF10 KLF11 KRT15 KRT7 KRT8 LGALS3 LPIN1 LRP2 LTA4H LTF MLPH MSTN MYBPC1 NEB OSGIN2 PLXDC2 PRSS22 PTPRD RBM5 RBP1 RGS2 S100A12 S100A14 S100A2 SCIN SHISA2 SLC1A1 SLC34A2 SORT1 SOX4 SOX9 TACSTD2 TFCP2L1 THBS1 ZKSCAN1
